Paper: PMC3259109
Source: Rummagene, which extracts columns of genes from supplementary tables. Genes are given as human symbols even where the study used another organism, and not in the table's order.

Column: 1471-2105-12-485-S4.XLS-hits_dengue-Dengue_Virus_Host_Dependency_Factors
Caption: We identified 5**4**  Additional file 4Gene hit lists identified for DENV using the CELL-BASED method. Gene hit list of the DENV screen, using the CELL-BASED method. Shown are enrichment scores after normalization for cell population context and technical artifacts in the screen  Click here for file
Genes (51): AAK1 ACVR2B ADCK5 AKAP8L ALPK3 CDC42SE2 CDK10 CDK4 COASY COPB1 CSK CSNK1A1 CSNK1D ERBB4 GK IP6K3 ITPK1 KDR LCK LRRK2 MAP2K7 MAPK10 MAPK6 MAPK8 MAPKAPK2 MARK1 MAST1 MINK1 NEK6 NTRK3 PEAK3 PIK3R3 PKMYT1 PLXNA3 PLXNC1 PRKACB PRKCB PRKCE PRKCI PRKCQ PRKG2 PRPS1 PTK2B RAB1A RIOK1 RIPK3 RPS6KL1 STK32C STKLD1 TEC TRIB3

Column: 1471-2105-12-485-S3.XLS-venn_mat-Hepatitis_C_Virus_Host_Dependency_Factors
Caption: a list of 54 host dependency factors significantly reducing HCV replication (see Additional file **3**)  Additional file 3Gene hit lists identified for HCV using the different methods analyzed in this work. Gene hit lists of HCV screen after CELL-BASED, AVERAGE and RIPLEY analysis, as well as MARS-ONLY and GSEA-ONLY. Shown are genes that scored as hits using at least one of these methods. Enrichment scores are shown for CELL-BASED and GSEA-ONLY, z-scores for MARS-ONLY and AVERAGE and clustering scores for RIPLEY. Non-significant values are represented by empty cells. The last column indicates whether the respective gene also came out as a hit in the DENV screen, shown are enrichment scores from the DENV screen. Again, non-significant scores are left blank in the table  Click here for file
Genes (103): ACVR1C ADK AKAP12 AKAP8L AKT3 ANKK1 AURKA AURKB BMPR2 CAMK1G CAMK2B CAVIN3 CD4 CD81 CDC42BPA CDK16 CDK18 CDK2 CDK4 CDKL2 CFL1 CHKA CHKB CNKSR1 CSF1R CSNK1A1 CSNK2A1 CXCR4 DGKZ DYRK3 EIF2AK4 EPHA7 ERN2 ETNK1 FGFR2 FLT4 FN3K GALK1 GCK GLYCTK HIPK4 HK2 HK3 IP6K2 IRAK1 LAMTOR3 LIMK2 LRRK1 MAK MAP2K2 MAP2K3 MAP2K4 MAP3K14 MAP3K6 MAP3K7 MAPK15 MELK MET MKNK1 MPP7 NME4 NME6 NME8 NME9 OSR1 PAK4 PCM1 PDGFRA PDK1 PDK4 PDPK1 PFKP PI4KA PI4KB PIK3R4 PKN2 PRKCD PRKCI PRPS1 PRPS2 PSKH1 RAB6A RAF1 RPS6KB1 SBK1 SGK3 SHPK SIK2 SLAMF6 SRMS STK17A STK24 STK4 TAF1 TEX14 TGFBR2 TIE1 TLK1 TNK2 TWF2 ULK2 VRK3 WHR1
